Paper: PMC12409139
Source: Rummagene, which extracts columns of genes from supplementary tables. Genes are given as human symbols even where the study used another organism, and not in the table's order.

Column: fvets-12-1642382.nxml-Table_1-Candidate_Genes
Genes (21): F13B ARHGAP15 CXCR6 KIF22 UPF1 NDEL1 CDK6 CCR8 FCER1G ATP6V1H GSK3A CACHD1 MT3 CUBN RPL29 ANKH LEF1 DCLK3 OBSCN IL1R1 MYO18A

Column: Table_1.xlsx-Table_S8-Unnamed_3
Genes (385): THUMPD2 COL4A4 MAZ GDF1 PDSS2 ACER1 CACNB2 SUN3 GABRG3 RET GRM7 ZBTB6 CNTFR VSX2 MDN1 MACROD2 LPIN1 APOA2 DMBX1 CACNA1G CACHD1 GATA5 ARHGAP15 RASGRP3 ANK1 VKORC1 SLC9A9 LAMTOR5 NEURL4 CDK6 ASB18 WIPI2 EEF2 ZMIZ1 CACNA1C TMEM108 SGCD JAKMIP3 KIF13B CALCOCO1 SV2C FYCO1 PPIF GPATCH11 CUBN BCKDK CADM2 NKX6-3 ANAPC1 JMJD1C PCGF3 PDCL PRKAR1B EPM2AIP1 TRHDE CRYBG1 CDH17 PDGFA SERPINA6 HDAC2 ZNF526 TMEM271 TMC2 RNF123 EFCAB14 PTGES2 LMX1A NR1I3 SLC39A12 LARP4B CHST11 FCER1G CACNA2D2 CACNA2D1 PPP4R4 COPE GMDS TSLIG3A TRANK1 ZFR2 GRID1 TANC1 ZNF704 ALG5 ACSL5 IQGAP2 SPAG16 NMNAT3 CNTN4 BFSP2 ABR LASP1 ITFG1 NRG3 ZC3H14 TMEM168 UPF1 PGM1 PLAG1 DNM2 STX2 COMMD8 DGKQ HM13 GOSR1 PRSS53 IDUA KIF22 NSUN4 LYPD6B EPHA3 SPATA7 VWA5B2 CMC2 BPNT1 ABHD14B DCAF1 CCDC171 ACAP1 EPM2A TNFRSF13C APC PCP4 GSK3A KCND2 DPYSL4 UPP1 DSCAM CNTLN ALCAM KAT8 CLCN1 TRARG1 RCAN1 TSPAN11 SLC26A1 AUTS2 LRRC52 CDKN2D SLC22A2 NUDT15 LRMDA BUB1 TBL1XR1 HTR6 PRRT2 ATMIN EIF5A AMOTL2 AMIGO3 IFFO2 SLC30A10 PPDPFL LARGE1 RECK R3HDML ACY1 SGCZ PRR5L NRXN3 SORD MYL11 FBXL17 NME9 RSU1 RYK DCLK3 NEBL FTO ZNF189 MT3 LCN2 ZNF646 ATP6V1H UNC5C IL1R2 DPP8 NECTIN1 KLLN TENM3 NRXN1 XRN1 ANKH TUSC1 CHSY3 PARP16 CXCR6 PREX2 SGMS2 MERTK MCC RAD54L PIAS4 EPHB2 ABHD14A ANO10 SRGAP1 ATPAF1 DIS3L2 ACTL7B KNL1 LRRC8C TMEM244 PCDH15 SYNDIG1L KANK1 KIF5C PPP1R12B RFX3 SLC25A25 PDE6B EML5 TRAK1 KIDINS220 DOP1A SLC17A4 TEX38 DCTN3 RGR THUMPD3 TAFA2 MED4 ATP10D FKBP5 MRPL50 NDEL1 ERF RSPRY1 SNAI2 PLCL1 QTRT1 HECW1 PCLO RC3H2 ZBTB7C TRPS1 DOK6 PHACTR2 GMPPB PTEN RPP25L CHCHD7 CPD WIPF3 CENPM FANCC SPTBN1 GAS2 GPS2 OSBPL1A HEMK1 TMCO4 ELK4 IGF2R CSMD2 SPON2 GNPDA2 SLITRK5 SERPINA10 SEPTIN1 BBS2 PIK3CB OBSCN SCRN1 KIF21B CFAP54 YOD1 DOCK3 ASXL3 QPRT EIF2AK2 CCDC91 CCDC40 SUCLA2 KCNK2 CBLB KIF16B KRI1 IL10RB MLH1 MBOAT2 SCN7A ZNF852 CISH ABL1 MAPKAPK3 IFNAR1 OSBP2 EPRS1 LEPROTL1 DIPK2A NKIRAS1 SOCS5 PTPRF SREK1IP1 ZG16 SMAD9 ZCCHC24 SHISAL2B CCR8 SPN ZKSCAN7 ADAMTSL1 ARID3C RPL29 SOX6 ILF3 ALDOB FBXL7 LEF1 TBC1D10B SHANK2 CTIF SYNE2 HMBOX1 ATP7B ATG10 DDX49 PAX7 HOMER3 SH2B2 PAGR1 DTNA MT4 CERS1 HADH EFNA5 AP1M2 TTF1 TNS1 CD2BP2 PELI2 CORIN ZBTB26 SCGN CCDC73 GABRB1 RABGAP1 OGDHL COQ10B GALNT9 CNTNAP5 CRTC1 ING3 PDE10A RPL15 NDUFS2 CCSER2 ATG5 HIP1 PFKFB2 MAST4 CAMKMT FBN2 MMP16 IARS2 NRL NETO2 DEDD2 MEGF10 UBR2 USP15 RHBDD1 TSPAN12 GRAMD4 PCP4L1 OSBPL10 GAK OSBPL8 IL1R1 MICU1 PCK2 SLC16A4 SARAF SLC22A1 P3H2 SETX FAM131B ABCF3 TOMM40L GOLGA4 F13B TPK1 MLLT1 MYO18A
